Paper: PMC8256104
Gene lists read by software from the paper's tables and supplementary files (Rummagene). Names were converted to human gene symbols, whatever the organism studied; row order is not kept.

Column: supp_table_3_ioab069.docx-0-Gene_name
Caption: proteins (P < 0.05); 233 were increased and 173 were decreased (Figure 7C and **Supplemental Table 3**)  Click here for additional data file
Genes (372): AARS1 ACADSB ACAT2 ACIN1 ACO1 ACTBL2 ACTR2 ADSS2 AHCY AIMP2 ALDH1L1 ALDH9A1 ALDOC ANAPC10 ANGPTL7 ANKS1B ANXA1 APOC3 ARHGAP24 ARHGEF17 ARPC3 ARPC4 ASB15 ASB3 ASS1 ATG2B ATP6V1A ATXN10 BCAT1 BICC1 BLMH BLVRA BPHL BRD2 C11orf68 C3 CABP2 CACNA2D2 CADPS2 CALR CALU CAPNS1 CAST CAT CBR1 CCT2 CCT5 CCT7 CCT8 CDH2 CDKN2AIP CEP112 CFB CFDP1 CFL2 CFTR CHD5 CKM CLIC4 CLUH CNR1 COPA COPG1 COPZ1 COX5A CPT1A CRAT CTNND1 CTSD CUL4A CYP11A1 CYRIB DAZAP1 DBNL DCLRE1B DCTN1 DDX17 DDX21 DDX5 DHX15 DIO3 DLAT DMKN DNAH5 DNAJC8 DPP3 DROSHA ECHDC3 EIF2S2 EIF3D EIF3K EIF4G1 EIF5A EIF6 ELOB EML2 ENO1 ENO3 EPB41L2 EPHX2 EPRS1 ERLIN2 ETFB ETHE1 FAM120A FAM169A FANCM FASN FAU FBLN1 FBXO15 FERMT2 FGB FKBP10 FKBP4 FKBP8 FN1 FOLH1 FREM1 FSCN1 FUS GABRA4 GANAB GATD1 GC GCC2 GCLC GET3 GLB1 GLO1 GLS GNA13 GPATCH11 GPATCH8 GPI GPX1 GSTP1 GSTT1 GTF2I H1-1 H1-3 H2AZ2 HADHB HECW1 HELLS HEPH HEXB HMGB2 HMGCS2 HNRNPL HNRNPUL1 HSPA1A HSPA1B HSPA4L HSPD1 HSPE1 HYDIN IDE IDH1 INTS1 ISYNA1 KAT6A KHDC3L KIF27 KLHL35 KLHL9 KPNA6 KPNB1 KRT1 KRT71 LGMN LILRB4 LPP LRP1 LRRC47 LRRIQ3 LSM2 MACROH2A2 MAT1A MAT2A MATR3 MBD3 ME1 METAP2 MGST1 MMUT MNMIP1 MRPL22 MRTFB MSANTD4 MSH2 MSN MSTN MTUS2 MYCBPAP NAGK NASP NCEH1 NFASC NID2 NLN NLRP14 NR1D2 NR2C1 NRDC NUCB1 NUP93 NXN OGDH ORM1 PABPC1 PABPN1 PARP1 PARP3 PARVA PCCB PCNP PDHB PFN1 PGM1 PHB1 PHGDH PLD3 PLPP4 PMPCA PMPCB PODXL2 POLR2I POR PPP1R35 PPP1R3G PPP2R1A PRDX6 PRKAR2B PRPF6 PRRC1 PRUNE2 PSMA5 PSMB3 PSMB4 PSMC2 PSMC5 PSMC6 PSMD1 PSMD11 PSMD13 PTBP1 PTGR1 PTMA PURA PURB PYGB PZP RAB11B RAB35 RAB5C RANBP1 RANBP2 RBBP9 RBM14 RBM25 RBM3 RBP1 RCC2 RCN2 RDX REM2 RHOA RHOG RNASET2 RNH1 RNMT RPL11 RPL13 RPL13A RPL22 RPL27A RPLP1 RPS12 RPS16 RPS18 RPS19 RPS2 RPS25 RPS3A RPS9 RSL1D1 RTN4 RUVBL1 RYR2 S100A10 S100A6 SAE1 SAFB SCFD1 SCG2 SCPEP1 SDHA SEC23A SEC31B SEPHS1 SEPTIN1 SERPINB1 SERPINF1 SFN SFXN3 SGTA SHFL SLC25A4 SLC27A4 SLC35B4 SLC39A10 SMC3 SMU1 SNRNP200 SNRPA1 SNRPB2 SOD2 SRSF2 SRSF6 SRSF7 SSRP1 ST13 STAT1 STRA6 STRAP SUDS3 SYNJ1 SYNPO TAGLN TARS1 THBS4 THOP1 TIMCC TKFC TLR5 TMCC1 TMPRSS11B TMSB4X TNC TPI1 TRIM59 TRNT1 TSEN54 TTN TUBGCP3 TXNL1 UACA UBALD2 UBE2I UBE2M UBE3C UBQLN2 UBXN1 UGGT1 UGP2 USP7 VAPB VARS1 VAT1 VCP VPS18 VTA1 WDR1 WDR19 XIRP2 XPO7 XRN2 YWHAB ZBTB43 ZFHX3 ZNF292

Column: supp_table_2_ioab069.docx-0-Protein_abbreviation
Caption: (P < 0.05). Twenty-seven proteins were decreased, and 31 proteins increased (Figure 7B and **Supplemental Table 2**)  Click here for additional data file
Genes (53): ACAD8 ACTR2 ALDH18A1 ALDH1L1 ANXA1 CAPZA2 CARHSP1 CCT3 CCT7 CFL2 DARS1 DDX5 DNAJC3 EPHX2 GC GNL3 GOT1 HADHB HCFC1 IQGAP2 JHY LPP LRRC47 MAP3K21 MOGS MTHFD1 MYCBPAP NAMPT NLRP14 PABPN1 PDHB PPP1R12B PRPF6 RANBP1 RBP1 RHOA RNMT RPL27A RPLP0 RPS15 RUVBL1 SEC31A SERPINB1 SMC3 SNX25 SORL1 TAGLN TBCA TXNRD1 UBALD2 UBQLN2 VAT1 YBX1

Column: supp_table_1_ioab069.docx-0-Protein_abbreviation
Caption: < 0.05. Of these, 72 were decreased and 105 were increased (Figure 7A and **Supplemental Table 1**)  Click here for additional data file
Genes (165): AK2 ALDH9A1 ANGPTL2 ARHGEF17 ASB15 ASB3 ASL BCLAF1 BICC1 BLMH BLVRA BPHL C11orf68 CA2 CADPS2 CAND1 CAPNS1 CAPZA2 CAST CCT2 CD47 CFB CFTR CHMP5 CKM CLTC CSRP1 CTDSPL2 CTNNB1 CUL4A DDAH2 DNAH1 DPY30 ECI1 EIF3D EIF3L ELAVL1 ENO2 EPB41L2 ETFB FBL FBXO15 FDX1 FGB FGD5 GABRA4 GANAB GLOD4 GNPDA1 GPI GSTP1 H2AZ2 HADHB HARS2 HDAC2 HECW1 HMGCS2 HNRNPA2B1 HNRNPA3 HS1BP3 HSP90AA1 IGFBP7 IQGAP2 KAT6A KDM1B KIF22 KLHL35 KLHL9 KSR2 LILRB4 LRRTM1 LUC7L2 MACROH2A2 MAOA MAP6 MECP2 MGARP MKLN1 MLXIP MNMIP1 MTARC2 NAGK NAP1L4 NFU1 NHP2 NKX3-2 NLN NOLC1 NPLOC4 NSD1 NXN OXCT1 PALLD PARVA PCYOX1 PDAP1 PEX14 PGM1 PICALM PIP4K2A PLD3 POLR2B PPP1R12A PRRC1 PSMA3 PSMB3 PSMB4 PTGES3 PTGR1 PTGR3 PTMS PTPRN2 RBBP9 RBM25 RCN2 REM2 RHOA RNPS1 RPL30 RPL34 RPL5 RPS27L RYR2 SCFD1 SERPINH1 SETDB1 SGTA SKP1 SLC28A2 SLC35B4 SND1 SNRPA1 SNRPC SNX13 SPHKAP SPTBN1 SRSF7 STRA6 STRAP SYNJ1 TGFBI TLN2 TMEM222 TMSB4X TOP2A TPM2 TRA2B TRAP1 TRIM59 TRMT112 TSFM TUBA4A TUFM TXLNA TXNDC17 UBA1 UBE2K UBE2N UBQLN2 UQCRB USP24 USP47 VPS18 VTN WDR19
